Paper: PMC3208061
Gene lists read by software from the paper's tables and supplementary files (Rummagene). Names were converted to human gene symbols, whatever the organism studied; row order is not kept.

Column: v1.xml-Table_1-Phase_II_-_Gst
Genes (6): NFASC, UGT1A1, UGT1A6, UGT2A3, UGT2B15, UGT2B4

Column: v1.xml-Table_1-Unnamed_4
Genes (5): GSTA3, GSTA4, GSTM2, GSTM3, GSTP1
